Paper: PMC7814251
Source: Rummagene, which extracts columns of genes from supplementary tables. Genes are given as human symbols even where the study used another organism, and not in the table's order.

Column: pgpm-14-39.nxml--Gene_Markers
Caption: cells, Th17 cells, Tregs, and exhausted T cells, in UCEC in the TIMER databases (**Table 1**)  Correlation Analysis Between CIRBP/INPP5K and Relate Genes and Markers of T Cells in UCECPCD8ACD8BCD3DCD3ECD2T-bet (TBX21)STAT4STAT1IFN-γ (IFNG)TNF-α (TNF)GATA3STAT6STAT5AIL13BCL6IL21STAT3IL17AFOXP3CCR8STAT5BTGFβ (TGFB1)PD-1 (PDCD1)CTLA4LAG3TIM-3 (HAVCR2)GZMB
Genes (22): IL13, OCA2, STAT4, STAT3, CD3E, GZMB, CTLA4, CD8A, LAG3, CD8B, IL21, BCL6, STAT5A, CD2, IL17A, STAT6, FOXP3, STAT1, GATA3, CCR8, CD3D, STAT5B
